Paper: PMC11919965
Gene lists read by software from the paper's tables and supplementary files (Rummagene). Names were converted to human gene symbols, whatever the organism studied; row order is not kept.

Column: 431_2025_Article_6052.nxml-Table_1-Family
Genes (11): F2, ATP5PF, F9, F11, F7, F10, F3, F5, SLC10A7, F8, F12

Column: 431_2025_Article_6052.nxml-Table_1-Gene; 431_2025_Article_6052.nxml-Table_3-Gene
Genes (6): GJB2, KCNQ1, PEX6, MYO3A, TMC1, ILDR1

Column: 431_2025_Article_6052.nxml-Table_3-Family
Genes (5): F5, F2, ATP5PF, F9, F3
